Paper: PMC3614007
Source: Rummagene, which extracts columns of genes from supplementary tables. Genes are given as human symbols even where the study used another organism, and not in the table's order.

Column: v1.xml-TABLE_1-Symbol
Genes (16): APAF1 BAX CPM CYFIP2 DDX43 FDXR GDF15 IGFBP3 MDM2 NEFL PLK3 RRAD TP53I3 TRIAP1 VDR ZMAT3
